Paper: PMC11588358
Gene lists read by software from the paper's tables and supplementary files (Rummagene). Names were converted to human gene symbols, whatever the organism studied; row order is not kept.

Column: v1.xml-Table_1-gene_name
Genes (7): BIRC2, BIRC3, BIRC5, BIRC6, BIRC7, NAIP, XIAP
